Paper: PMC8273735
Gene lists read by software from the paper's tables and supplementary files (Rummagene). Names were converted to human gene symbols, whatever the organism studied; row order is not kept.

Column: DataSheet_1.docx-3-Table_S4_genes_both_in_TCGA_and_GEO_based_on_IS1_vs_IS2
Caption: For details about study design and data preprocessing, please refer to supplementary methods and **Figure S1**  Click here for additional data file
Genes (13): ADH1A, ATP4A, CASQ2, COL14A1, FCRLA, IGF2, LIPF, MMP3, MRGPRF, NOTUM, RBPMS2, SALL4, SRPX

Column: DataSheet_1.docx-3-Table_S4_genes_both_in_TCGA_and_GEO_based_on_IS1_vs_IS2_1
Caption: For details about study design and data preprocessing, please refer to supplementary methods and **Figure S1**  Click here for additional data file
Genes (13): ADH1B, ATP4B, CCL19, CCNE1, CTSG, KLRB1, MGP, MYL9, ODAM, PAGE2, SCRG1, TF, TUBB2B

Column: DataSheet_1.docx-3-Table_S4_genes_both_in_TCGA_and_GEO_based_on_IS1_vs_IS2_2
Caption: For details about study design and data preprocessing, please refer to supplementary methods and **Figure S1**  Click here for additional data file
Genes (12): ABCA8, JAM2, KCNMB1, LTF, MAGEA10, MAL, MMP9, MYLK, PGM5, PNMA3, PTGDS, VTN

Column: DataSheet_1.docx-3-Table_S4_genes_both_in_TCGA_and_GEO_based_on_IS1_vs_IS2_3
Caption: For details about study design and data preprocessing, please refer to supplementary methods and **Figure S1**  Click here for additional data file
Genes (13): APOA4, BANK1, C6orf58, C7, CHIA, COL7A1, ECRG4, FAM107A, FLNC, GNG4, HTR2B, MAGEA4, XAGE1B

Column: DataSheet_1.docx-3-Table_S4_genes_both_in_TCGA_and_GEO_based_on_IS1_vs_IS2_4
Caption: For details about study design and data preprocessing, please refer to supplementary methods and **Figure S1**  Click here for additional data file
Genes (13): APOA1, CCR7, DES, GCG, GREM2, HDC, HSPB7, LY6G6D, MMP12, PODN, THBS4, TRIB3, VIP

Column: DataSheet_1.docx-3-Table_S4_genes_both_in_TCGA_and_GEO_based_on_IS1_vs_IS2_5
Caption: For details about study design and data preprocessing, please refer to supplementary methods and **Figure S1**  Click here for additional data file
Genes (13): APCDD1, BCHE, CILP, CNN1, CXCL13, FHL1, IGF1, KRT23, LMOD1, MYBPHL, NKD1, OGN, RGMA

Column: DataSheet_1.docx-3-Table_S4_genes_both_in_TCGA_and_GEO_based_on_IS1_vs_IS2_6
Caption: For details about study design and data preprocessing, please refer to supplementary methods and **Figure S1**  Click here for additional data file
Genes (13): CD79A, CSAG1, GPR37, HSPB6, MAMDC2, NFE2, PI16, RCAN2, SCG3, SFRP1, SMYD1, SST, SYNPO2

Column: DataSheet_1.docx-3-Table_S4_genes_both_in_TCGA_and_GEO_based_on_IS1_vs_IS2_7
Caption: For details about study design and data preprocessing, please refer to supplementary methods and **Figure S1**  Click here for additional data file
Genes (13): ABI3BP, ADH1C, APOA2, CFD, CRYAB, FGG, GHRL, GLDC, MMRN1, OMD, PAGE2B, PDK4, TACR2

Column: DataSheet_1.docx-3-Table_S4_genes_both_in_TCGA_and_GEO_based_on_IS1_vs_IS2_8
Caption: For details about study design and data preprocessing, please refer to supplementary methods and **Figure S1**  Click here for additional data file
Genes (12): CES1, CPA2, FCER1A, GAST, KCNE2, KRT13, MRGPRD, PGA4, PGA5, TTYH1, VGF, VPREB3

Column: DataSheet_1.docx-4-Table_S5_genes_both_in_TCGA_and_GEO_based_on_IS1_vs_IS3
Caption: For details about study design and data preprocessing, please refer to supplementary methods and **Figure S1**  Click here for additional data file
Genes (13): ABCA8, C4BPA, CA4, CXCL9, DEFA5, GZMH, IFNG, MAMDC2, MATN2, MT1G, NKX6-2, PCP4, TCEAL2

Column: DataSheet_1.docx-4-Table_S5_genes_both_in_TCGA_and_GEO_based_on_IS1_vs_IS3_1
Caption: For details about study design and data preprocessing, please refer to supplementary methods and **Figure S1**  Click here for additional data file
Genes (14): ANPEP, BATF2, CXCL10, FHL1, GBP1, HSPB6, LMOD1, MUC16, MYOM1, PGA5, PGM5, SI, SLC26A3, TMEM100

Column: DataSheet_1.docx-4-Table_S5_genes_both_in_TCGA_and_GEO_based_on_IS1_vs_IS3_2
Caption: For details about study design and data preprocessing, please refer to supplementary methods and **Figure S1**  Click here for additional data file
Genes (14): ADH1B, BCHE, CD8A, FAM3B, GC, HAPLN3, HSPB7, INSM1, KCNE2, MT1H, PDLIM3, PGC, SFRP1, WARS1

Column: DataSheet_1.docx-4-Table_S5_genes_both_in_TCGA_and_GEO_based_on_IS1_vs_IS3_3
Caption: For details about study design and data preprocessing, please refer to supplementary methods and **Figure S1**  Click here for additional data file
Genes (14): ADH4, ALDOB, CPA2, CXCL11, HSPB8, MYLK, PGA4, PNCK, PPP1R3C, SLCO1B3, SMTN, SMYD1, UBD, ZNF683

Column: DataSheet_1.docx-4-Table_S5_genes_both_in_TCGA_and_GEO_based_on_IS1_vs_IS3_4
Caption: For details about study design and data preprocessing, please refer to supplementary methods and **Figure S1**  Click here for additional data file
Genes (14): AQP2, ATP4B, CHGA, CHIA, CNN1, GBP5, GKN1, GKN2, IL32, LTF, PRF1, SHISA3, SORBS1, SPON1

Column: DataSheet_1.docx-4-Table_S5_genes_both_in_TCGA_and_GEO_based_on_IS1_vs_IS3_5
Caption: For details about study design and data preprocessing, please refer to supplementary methods and **Figure S1**  Click here for additional data file
Genes (14): C14orf132, CCL5, CPA3, CTSG, GBP4, GNLY, HMGCS2, KCNMB1, MSRB3, PCSK1, PDK4, PSCA, RBPMS2, RPRM

Column: DataSheet_1.docx-4-Table_S5_genes_both_in_TCGA_and_GEO_based_on_IS1_vs_IS3_6
Caption: For details about study design and data preprocessing, please refer to supplementary methods and **Figure S1**  Click here for additional data file
Genes (14): AIM2, CAPN9, CEL, CHGB, CX3CL1, FLNC, MRGPRF, NKG7, OGN, PCDH20, RGMA, SCGB2A1, SMOC2, TFF2

Column: DataSheet_1.docx-4-Table_S5_genes_both_in_TCGA_and_GEO_based_on_IS1_vs_IS3_7
Caption: For details about study design and data preprocessing, please refer to supplementary methods and **Figure S1**  Click here for additional data file
Genes (13): C7, DES, FCER1A, GHRL, GZMA, IGF1, LAG3, LIPF, MFAP4, MYL9, PRODH, REEP1, TM4SF20

Column: DataSheet_1.docx-4-Table_S5_genes_both_in_TCGA_and_GEO_based_on_IS1_vs_IS3_8
Caption: For details about study design and data preprocessing, please refer to supplementary methods and **Figure S1**  Click here for additional data file
Genes (13): ATP4A, CCL8, CHRNA3, COL14A1, DEFA6, GREM2, GZMB, MAL, PLAAT4, SCRG1, SPARCL1, SYNPO2, TMOD1

Column: DataSheet_1.docx-5-Table_S6_genes_both_in_TCGA_and_GEO_based_on_IS2_vs_IS3
Caption: For details about study design and data preprocessing, please refer to supplementary methods and **Figure S1**  Click here for additional data file
Genes (16): ADAMTSL2, BMP7, CCL19, CD6, CD8A, CD96, CEL, CXCL9, HLA-DQA1, MIA, MLLT11, OGDHL, PPP1R14C, PRF1, SCG3, UCHL1

Column: DataSheet_1.docx-5-Table_S6_genes_both_in_TCGA_and_GEO_based_on_IS2_vs_IS3_1
Caption: For details about study design and data preprocessing, please refer to supplementary methods and **Figure S1**  Click here for additional data file
Genes (15): AIM2, CD74, CX3CL1, CXCL10, CXCL6, FAM3B, FZD9, GZMH, HLA-DQB2, IL32, MAP7D2, MYBPC1, NKD1, SNTB1, TUBB2B

Column: DataSheet_1.docx-5-Table_S6_genes_both_in_TCGA_and_GEO_based_on_IS2_vs_IS3_2
Caption: For details about study design and data preprocessing, please refer to supplementary methods and **Figure S1**  Click here for additional data file
Genes (15): AGT, APOA1, APOBEC3G, CD38, IRF1, ITK, MEP1A, MMP9, NKG7, PCSK1, SAMD9L, SERPINA1, SLC29A4, SPIB, VGF

Column: DataSheet_1.docx-5-Table_S6_genes_both_in_TCGA_and_GEO_based_on_IS2_vs_IS3_3
Caption: For details about study design and data preprocessing, please refer to supplementary methods and **Figure S1**  Click here for additional data file
Genes (15): ADH1A, BEX1, CCL5, CD3D, CHGB, CXCL13, GNLY, GZMB, HLA-DOA, ITLN1, NKD2, QPRT, SI, TF, TM4SF20

Column: DataSheet_1.docx-5-Table_S6_genes_both_in_TCGA_and_GEO_based_on_IS2_vs_IS3_4
Caption: For details about study design and data preprocessing, please refer to supplementary methods and **Figure S1**  Click here for additional data file
Genes (15): BATF2, CA4, CXCR6, DLX5, GBP4, HES6, HLA-DPB1, HOXD1, IGF2, JAK2, MUC12, NOTUM, SP140, TTYH1, ZNF683

Column: DataSheet_1.docx-5-Table_S6_genes_both_in_TCGA_and_GEO_based_on_IS2_vs_IS3_5
Caption: For details about study design and data preprocessing, please refer to supplementary methods and **Figure S1**  Click here for additional data file
Genes (15): AMACR, CASP1, CHST13, CXCL11, F10, GNG4, HLA-DOB, IFNG, KRT23, MUC2, MYT1, OASL, ORM1, TRIM22, WARS1

Column: DataSheet_1.docx-5-Table_S6_genes_both_in_TCGA_and_GEO_based_on_IS2_vs_IS3_6
Caption: For details about study design and data preprocessing, please refer to supplementary methods and **Figure S1**  Click here for additional data file
Genes (15): APCDD1, ART3, CD2, DEFA5, GBP1, GZMA, HLA-DMA, HMGCS2, MMP3, NTS, PCP4, REG1B, SERPINA5, SERPIND1, UBD

Column: DataSheet_1.docx-5-Table_S6_genes_both_in_TCGA_and_GEO_based_on_IS2_vs_IS3_7
Caption: For details about study design and data preprocessing, please refer to supplementary methods and **Figure S1**  Click here for additional data file
Genes (15): ANXA8, APOA2, CD247, EOMES, GPR37, IFI44L, IL2RB, INHBB, KIR2DL3, LY6G6D, NEU4, PLAAT4, PROX1, SLC35D3, VANGL2

Column: DataSheet_1.docx-5-Table_S6_genes_both_in_TCGA_and_GEO_based_on_IS2_vs_IS3_8
Caption: For details about study design and data preprocessing, please refer to supplementary methods and **Figure S1**  Click here for additional data file
Genes (15): CCNE1, CDH2, CES1, DACH1, GBP5, GLDC, GZMK, IKZF1, KIF1A, KRT13, LAG3, MYBPC2, MYBPHL, SNCAIP, TBC1D10C
